Paper: PMC5006166 (part 15 of 26)
Source: Rummagene, which extracts columns of genes from supplementary tables. Genes are given as human symbols even where the study used another organism, and not in the table's order.

Column: srep32404-s2.csv--gene_16
Caption: Supplementary Information
Genes (2408): AADAC, ABCA1, ABCA12, ABCA13, ABCA4, ABCA7, ABCB11, ABCB5, ABCC1, ABCC5, ABCC6, ABCC9, ABCF1, ABCF2, ABCG2, ABHD16A, ABHD17C, ABI3BP, ABLIM1, ABLIM3, ABO, ABRAXAS2, ABTB2, ACAD11, ACAN, ACBD6, ACKR1, ACO1, ACOT9, ACOXL, ACSF3, ACSM1, ACSS1, ACTA2, ACTG1, ACTN4, ACVR1, ADA2, ADAD1, ADAM12, ADAM22, ADAM23, ADAM28, ADAM32, ADAMTS16, ADAMTS17, ADAMTS18, ADAMTS5, ADAMTS6, ADAMTS9, ADAMTSL1, ADAMTSL3, ADARB2, ADCY10, ADCY3, ADCY8, ADCY9, ADD2, ADGRD1, ADGRF1, ADGRF5, ADGRG6, ADGRL2, ADGRL3, ADPRS, ADRA1A, ADRA1B, ADRA1D, AEBP1, AFAP1, AFF1, AFG2B, AGBL1, AGBL3, AGBL4, AGER, AGPAT1, AGTR1, AGTR2, AHCYL2, AHRR, AIF1, AIFM2, AIG1, AJAP1, AK5, AK9, AKAP1, AKAP12, AKAP13, AKAP19, AKAP6, AKAP9, AKNA, AKNAD1, AKR1C3, ALCAM, ALDH1A2, ALDH1L1, ALDH2, ALDH9A1, ALG14, ALG6, ALG8, ALKBH8, ALOX15, ALPK1, ALPL, ALX4, AMPH, ANGPT1, ANGPTL4, ANK1, ANK2, ANK3, ANKLE1, ANKMY2, ANKRD11, ANKRD12, ANKRD17, ANKRD22, ANKRD44, ANKRD6, ANKS1A, ANKS1B, ANO2, ANO3, ANO4, ANPEP, ANXA4, ANXA5, ANXA6, ANXA9, AOAH, AOX1, AP1G1, AP1S3, APBB1IP, APCDD1, APEH, APLP2, APOBEC3H, APOBEC4, APOC1, APOM, APTX, AQR, ARAP2, ARB2A, ARG1, ARHGAP10, ARHGAP11B, ARHGAP15, ARHGAP20, ARHGAP24, ARHGAP31, ARHGAP35, ARHGAP42, ARHGEF28, ARID1B, ARID3A, ARK2C, ARL15, ARMC9, ARNT2, ARVCF, ASPA, ASTN1, ASTN2, ASXL3, ATE1, ATF6, ATF6B, ATF7, ATG5, ATL1, ATM, ATOH7, ATP10A, ATP10B, ATP13A4, ATP2B4, ATP2C2, ATP6V0A4, ATP6V1B1, ATP6V1C2, ATP8A1, ATP8B1, ATP9A, ATXN1, ATXN2L, AUH, AUP1, AVEN, AVL9, B3GAT2, B4GALNT3, BABAM1, BABAM2, BACE2, BACH1, BACH2, BAG6, BAIAP2, BAIAP2L1, BANK1, BARX1, BARX2, BAZ1A, BAZ1B, BAZ2B, BBS5, BBS9, BCAP29, BCAR1, BCAS1, BCAS3, BCAT1, BCHE, BCL11A, BCL11B, BCL2, BCO2, BDNF, BEAN1, BEND5, BEND7, BFSP2, BICD1, BID, BIN1, BIN2, BIVM, BLK, BLM, BLTP1, BMAL1, BMAL2, BMP5, BMP6, BMPER, BMPR1A, BNC2, BORCS7, BORCS8, BPIFA1, BPIFA3, BPIFC, BRAP, BRD2, BRINP2, BRINP3, BRIP1, BSN, BTBD9, BTN2A1, BTN3A2, BTRC, C12orf42, C12orf56, C12orf75, C14orf132, C14orf39, C17orf78, C1QTNF6, C1QTNF7, C1orf159, C1orf174, C2, C22orf31, C2CD2, C6orf47, C7, C8B, C8orf34, CA10, CAB39L, CABS1, CACNA1A, CACNA1C, CACNA2D1, CACNA2D2, CACNA2D3, CACNA2D4, CACNB1, CADM1, CADM3, CADPS, CADPS2, CALCR, CALD1, CALHM4, CALN1, CAMK1D, CAMK1G, CAMK4, CAMKK1, CAMKMT, CAMSAP1, CAMSAP2, CAMTA1, CANX, CAPN14, CAPN2, CAPN7, CAPSL, CAPZB, CARD9, CASP8, CASP8AP2, CASQ2, CAST, CATSPER4, CATSPERB, CAV2, CBX7, CCDC102A, CCDC146, CCDC148, CCDC3, CCDC33, CCDC38, CCDC62, CCDC63, CCDC69, CCDC81, CCDC83, CCDC91, CCHCR1, CCM2, CCND1, CCND3, CCNY, CCR2, CCSER1, CCT2, CD163, CD163L1, CD200, CD247, CD276, CD44, CD53, CD55, CD6, CD80, CDC37, CDC42, CDC42BPA, CDC42BPB, CDC42BPG, CDC42SE1, CDCA7L, CDCP1, CDH10, CDH12, CDH13, CDH15, CDH2, CDH23, CDH26, CDH4, CDH5, CDH6, CDH8, CDH9, CDK10, CDK12, CDK14, CDK5RAP1, CDK5RAP2, CDK6, CDK8, CDKAL1, CDKN1B, CDKN2A, CDKN2B, CDSN, CDYL, CEACAM20, CELA1, CELF2, CELSR1, CEMIP, CEMIP2, CENPP, CENPQ, CEP112, CEP152, CEP43, CEP89, CEP95, CERS6, CES1, CES5A, CETP, CFAP43, CFAP47, CFAP65, CFAP77, CFB, CFDP1, CFH, CFHR3, CFTR, CHD6, CHN1, CHN2, CHRM2, CHRM3, CHRM5, CHRNA1, CHRNA3, CHRNA5, CHRNA6, CHRNG, CHST11, CHST15, CHST3, CHST8, CILK1, CILP, CILP2, CKM, CLASP2, CLCA1, CLCN6, CLDN14, CLDN2, CLEC12B, CLEC16A, CLEC4M, CLINT1, CLPTM1L, CLTCL1, CLU, CLYBL, CMIP, CMTM7, CMTM8, CMTR1, CNDP1, CNDP2, CNGB3, CNOT1, CNST, CNTN1, CNTN4, CNTN5, CNTNAP2, CNTNAP4, CNTNAP5, CNTRL, COG3, COG5, COL11A1, COL11A2, COL13A1, COL14A1, COL17A1, COL18A1, COL19A1, COL1A2, COL22A1, COL23A1, COL25A1, COL26A1, COL28A1, COL2A1, COL4A1, COL4A2, COL4A3, COL4A4, COL5A1, COL8A2, COL9A3, COLEC12, COLGALT1, COMMD1, COMMD10, CORIN, CORO7, COTL1, COX7B2, CPAMD8, CPB1, CPEB4, CPED1, CPLX2, CPM, CPN1, CPNE4, CPNE7, CPS1, CPVL, CRB1, CREB3L2, CREB5, CREBL2, CRHR1, CRMP1, CRNKL1, CRP, CRTC1, CRX, CRYL1, CSF1R, CSGALNACT1, CSMD1, CSMD2, CSMD3, CSNK2A1, CSNK2A2, CSRNP3, CSRP1, CST2, CSTA, CT83, CTDSPL, CTIF, CTLA4, CTNNA3, CTNNBL1, CTNND2, CTSH, CTU2, CUBN, CUL9, CUX1, CXADR, CXCL12, CYB5A, CYB5B, CYP1B1, CYP2C8, CYP4F8, CYP7B1, CYRIB, CYTH1, DAB1, DAB2, DACH1, DAGLA, DAP, DAPK1, DARS1, DBN1, DBNDD1, DBNL, DCAKD, DCBLD1, DCC, DCDC1, DCDC2, DCHS1, DCHS2, DCLK1, DCLK3, DCP1B, DCST1, DCSTAMP, DCT, DCUN1D5, DDR1, DDRGK1, DDX31, DEF8, DENND10, DENND1A, DENND1B, DENND2A, DENND3, DENND4A, DENND4B, DEPDC5, DERA, DGKB, DGKH, DHODH, DHRS3, DHX16, DIDO1, DIO1, DIP2C, DKK3, DLC1, DLG2, DLGAP1, DMD, DMPK, DNAAF10, DNAH10, DNAH11, DNAH3, DNAH6, DNAH8, DNAH9, DNAJC16, DNAJC6, DNASE2B, DNER, DNM3, DNMBP, DNTTIP1, DOCK1, DOCK2, DOCK3, DOCK5, DOCK8, DOK6, DOT1L, DPEP1, DPF3, DPH2, DPP10, DPP8, DPY30, DPYD, DPYSL2, DRAM1, DRC4, DRD2, DRGX, DROSHA, DSCAM, DSCAML1, DSE, DSTYK, DTHD1, DTNB, DTWD2, DTX4, DUS4L, DUSP14, DUSP16, DYM, DYNC1I1, DYNC2H1, DYSF, DZANK1, E2F1, E2F3, EBF3, ECI2, ECM2, EED, EEPD1, EFCAB11, EFCAB14, EFCAB6, EFEMP1, EFHC2, EGFLAM, EHMT1, EIF2AK1, EIF2B3, EIF3A, EIF3F, EIF3K, EIF3L, ELAVL4, ELF1, ELL, ELMO1, ELP1, EMC8, EMILIN2, EML2, EML6, ENAH, ENPEP, EPHX1, EPO, EPSTI1, ERAP2, ERBB3, ERBB4, ERC2, ERCC4, ERG, ERGIC1, ERICH3, ERO1B, ERP44, ESPL1, ESR1, ESRRG, ETAA1, ETFB, ETV6, EXOC1, EXOC4, EXOSC2, EXT1, EYA1, EYA2, EYA4, EYS, F13A1, F2, FA2H, FADS1, FAM110B, FAM124B, FAM133A, FAM13A, FAM149A, FAM171A1, FAM184B, FAM217A, FAM227B, FAM234A, FAM3C, FAM78B, FANCA, FARP1, FARS2, FARSA, FAS, FAT1, FAT3, FAT4, FBLIM1, FBLN1, FBLN2, FBXL17, FBXL20, FBXL22, FBXO11, FBXO15, FBXO21, FBXO38, FBXO42, FBXW11, FDFT1, FECH, FEN1, FER, FERRY3, FGD5, FGD6, FGF10, FGF12, FGF13, FGF14, FGF7, FGG, FGGY, FHIT, FKBP6, FKTN, FLACC1, FLNB, FLOT1, FLT1, FMN1, FMN2, FMNL2, FN1, FNBP1L, FNDC3B, FOCAD, FOLR1, FOS, FOXE1, FOXK1, FOXN3, FOXO3, FOXP1, FRA10AC1, FREM1, FREM2, FRMD3, FRMD4A, FRMD6, FRMD7, FRMPD4, FRY, FSTL4, FTO, FUBP3, FUT2, FUT7, FXN, FXYD1, FXYD3, G6PD, GABBR1, GABBR2, GABRB1, GABRB2, GABRB3, GABRP, GABRR2, GADL1, GAL, GALNT13, GALNT17, GALNT18, GALNT5, GALNTL5, GALNTL6, GALP, GAP43, GARIN2, GATA3, GATAD2A, GATAD2B, GBE1, GCKR, GDF5, GEMIN7, GET1, GFAP, GFOD1, GFRA1, GGT1, GIGYF1, GJB2, GK, GLI2, GLI3, GLIS2, GLIS3, GLT1D1, GLT8D2, GMDS, GNA12, GNA14, GNAI1, GNAO1, GNAS, GNG4, GNG7, GNL3, GNPTAB, GOLGA1, GOLGA8H, GOLGB1, GPA33, GPALPP1, GPANK1, GPATCH2, GPC5, GPC6, GPLD1, GPM6A, GPR137C, GPR149, GPR158, GPR160, GPR176, GPR19, GPR35, GPR37, GPR65, GPR88, GRAMD1B, GRB10, GRB2, GREB1, GREM2, GRID1, GRID2, GRIK2, GRIK4, GRIN2A, GRIN2B, GRIP1, GRK4, GRK5, GRM1, GRM5, GRM7, GRM8, GRXCR1, GSAP, GSDME, GSG1, GSG1L, GSTA4, GSTM1, GTF2F1, GTF2H1, GTF2H4, GUCY1A1, GUCY1A2, HAL, HAO1, HBA1, HBB, HBG1, HBZ, HCFC2, HDAC4, HDAC5, HDAC7, HDAC9, HECW1, HEPHL1, HERC2, HFE, HHLA2, HIBADH, HIC2, HIF1AN, HIF3A, HINT3, HIP1, HIRA, HIVEP1, HIVEP3, HK2, HKDC1, HLA-B, HLA-C, HLA-DPA1, HLA-DPB1, HLA-DQA1, HLA-DQA2, HLA-DQB1, HLA-DRA, HLA-DRB1, HLTF, HMCN1, HMCN2, HNF1B, HNF4G, HORMAD2, HOXC4, HPR, HPSE, HPSE2, HS3ST3A1, HS3ST4, HSD11B1, HSD17B12, HSD17B8, HSDL2, HSF2, HSP90AA1, HSPA14, HSPA1B, HSPA1L, HSPB8, HSPE1-MOB4, HTR1E, HTR7, HTT, HUNK, HYCC1, HYDIN, IBSP, ICA1, ICAM3, ICAM5, IDO2, IFIT1B, IFNGR1, IFNL3, IFNLR1, IFRD1, IFT80, IGF2BP2, IGF2R, IGLL1, IGSF21, IKZF3, IL10, IL10RB, IL12B, IL12RB2, IL13, IL17F, IL17RA, IL17RC, IL17RD, IL17REL, IL18R1, IL1RAP, IL21R, IL23R, IL26, IL27, IL2RB, IL33, IL33R, IL38, IL40, IL5RA, IL6R, IL7R, ILDR1, ILF2, ILF3, ILRUN, IMMP2L, IMPG2, INO80, INPP4B, INPP5A, INPP5B, INSIG2, INSR, INTS11, INTS13, INTS2, IP6K3, IPCEF1, IPMK, IPO11, IPO8, IQGAP2, IQSEC1, IRAG1, IRAG2, IRAK4, IREB2, IRF4, IRF5, IRS1, ISG20, ISM1, ITFG1, ITGA3, ITGA4, ITGA8, ITGAM, ITGAX, ITGB8, ITIH1, ITIH3, ITIH5, ITPA, ITPK1, ITPKB, ITPR1, ITPR3, ITPRID1, ITPRID2, ITSN1, IVD, IZUMO1, JAG1, JAKMIP1, JAKMIP3, JAML, JARID2, JAZF1, JMJD4, JPH1, JPH3, KANK1, KANSL1L, KAT2B, KAZN, KBTBD12, KCNAB1, KCNB1, KCNB2, KCND2, KCND3, KCNG2, KCNH1, KCNH8, KCNIP1, KCNIP4, KCNJ6, KCNK10, KCNK2, KCNK5, KCNMA1, KCNMB3, KCNN3, KCNQ1, KCNQ3, KCNQ5, KCTD16, KDM1A, KDM3A, KIAA1217, KIAA1549L, KIAA1671, KIAA1958, KIF13B, KIF16B, KIF1B, KIF20B, KIF26B, KIF6, KIF7, KIFC3, KIRREL1, KIRREL3, KITLG, KLF12, KLF5, KLHL22, KLHL29, KLHL32, KLHL33, KLHL7, KMT5C, KPNA5, KRT1, KRT33A, KRT73, KSR2, KYNU, L3MBTL4, LACTB2, LAMA1, LAMA2, LAMA3, LAMB1, LAMC3, LARGE1, LARGE2, LARP6, LARS2, LBX1, LCOR, LCT, LDLRAD4, LEF1, LEKR1, LEPROTL1, LGALS13, LGMN, LGR4, LHFPL2, LHFPL3, LHFPL5, LHFPL6, LHX6, LIFR, LILRB4, LIMCH1, LIN28A, LIN7C, LINGO2, LIPC, LLGL1, LMBRD2, LMNTD1, LMTK1, LNX2, LOXHD1, LOXL1, LPAR1, LPIN2, LPP, LPXN, LRBA, LRP1B, LRP2, LRP4, LRP5, LRPAP1, LRRC18, LRRC2, LRRC20, LRRC31, LRRC34, LRRC4C, LRRC69, LRRIQ4, LRRK2, LSAMP, LSM11, LSM4, LSS, LST1, LTA, LTA4H, LTBP1, LTBP2, LTC4S, LUC7L, LUZP1, LY6G5B, LY6G6C, LY6G6F, LY6K, LYN, LYST, LZTR1, LZTS2, MACF1, MACROD2, MAD1L1, MAGI1, MAGI2, MAGI3, MAGOH, MAK, MAML1, MAML2, MAMLD1, MAN1C1, MAN2B2, MAOA, MAP2K5, MAP3K5, MAP3K7, MAP3K8, MAP4K4, MAPK10, MAPK4, MAPKAP1, MAPT, MARK3, MARK4, MAST3, MAST4, MATN2, MBP, MBTPS2, MC1R, MCAT, MCC, MCCC2, MCF2L, MCHR2, MCM3AP, MCPH1, MCTP1, MCTP2, MDGA2, ME2, MEAF6, MECOM, MED24, MED27, MEF2C, MEF2D, MEGF11, MEGF9, METTL24, MEX3C, MFHAS1, MGAT4C, MGAT5, MGAT5B, MGST2, MGST3, MIA3, MICAL2, MICAL3, MIIP, MIMS1, MINDY4, MIS18BP1, MITF, MKKS, MKX, MLLT10, MLX, MME, MMP17, MMP20, MMP25, MMS22L, MN1, MNAT1, MOB3B, MOB4, MOGAT1, MORC1, MPP4, MPP7, MPPED2, MPRIP, MRAS, MRPL37, MRPL4, MRPL43, MRPL47, MRPL48, MRRF, MSH2, MSH3, MSH5, MSI2, MSRA, MSRB3, MST1, MTAP, MTCL1, MTDH, MTG1, MTHFS, MTMR3, MTURN, MTUS1, MTUS2, MTX1, MUC16, MUC22, MUSK, MVB12A, MVB12B, MVK, MX2, MXI1, MXRA7, MYB, MYEF2, MYH14, MYH6, MYH7B, MYH9, MYLK, MYLK4, MYNN, MYO15A, MYO16, MYO18B, MYO19, MYO1D, MYO3B, MYO5A, MYO5B, MYOM2, MYPN, MYRIP, MYT1, NAA25, NAA60, NAALADL2, NACA2, NACC2, NALCN, NALF1, NAP1L4, NAT8, NAV2, NAV3, NBAS, NBEA, NCAM1, NCAPH2, NCK2, NCKAP5, NCOA6, NCOA7, NCOR2, NDC80, NDFIP1, NDP, NDST1, NDST4, NDUFA13, NDUFB6, NDUFB9, NDUFS4, NEDD4, NEDD4L, NEDD9, NEGR1, NELFE, NELL1, NELL2, NF1, NFASC, NFATC2, NFIB, NFIC, NFKB1, NFKBIL1, NFRKB, NHS, NIBAN1, NID1, NIN, NIPBL, NKAIN2, NKX2-3, NLGN1, NLGN4X, NLRC5, NLRP1, NLRP11, NLRP13, NLRP4, NLRP9, NMNAT2, NOC3L, NOL4, NOS1, NOTCH4, NOX4, NPAS2, NPAS3, NPLOC4, NPRL3, NPSR1, NR3C2, NR5A2, NRG1, NRG3, NRG4, NRIP1, NRXN2, NRXN3, NSF, NT5DC1, NTM, NTMT1, NTN1, NTNG1, NTNG2, NTRK2, NTRK3, NUDCD1, NUDT17, NUFIP1, NUGGC, NUP205, NUP210, NUP35, NUP37, NUP58, NUP62, NVL, NWD2, NXPE1, NXPE4, NXPH1, NXPH2, OARD1, OAS3, OBP2A, OCA2, OLFM3, OLFML2B, ONECUT3, OPCML, OPRM1, OPTN, OR10J1, OR2L13, OR51B2, OR51B5, OR51B6, OR51E2, OR51F1, OR51I1, OR52I2, OR8A1, OR9Q1, OSBP2, OSBPL10, OSBPL1A, OSBPL5, OSBPL8, OSGIN1, OSMR, OSTM1, OTOG, OTOGL, OTUD3, P2RX7, P2RY12, P2RY2, P3H2, PAAF1, PACRG, PAG1, PALM2AKAP2, PALS1, PANK1, PANX1, PAPSS1, PARD3, PARK7, PARP1, PARVA, PATJ, PAX5, PAX8, PAX9, PBX1, PBX2, PCCA, PCDH11X, PCDH9, PCIF1, PCM1, PCMTD1, PCNP, PCNT, PCSK2, PCSK5, PDE10A, PDE11A, PDE1A, PDE1C, PDE3A, PDE4A, PDE4D, PDE6C, PDE7A, PDE7B, PDE8A, PDE8B, PDGFD, PDGFRL, PDILT, PDSS1, PDZRN3, PDZRN4, PEBP4, PELI2, PEPD, PEX14, PGBD1, PGLYRP3, PHACTR1, PHACTR2, PHACTR3, PHF2, PHF20, PHRF1, PIAS2, PIGN, PIGQ, PIGU, PIK3AP1, PIK3CB, PIK3CG, PIK3IP1, PIP5K1B, PITPNC1, PITRM1, PIWIL4, PKD2, PKD2L1, PKHD1, PKNOX2, PLA2G3, PLA2G4A, PLA2G4C, PLA2G4F, PLA2G6, PLAGL1, PLB1, PLCB1, PLCE1, PLCG2, PLCL1, PLCL2, PLCXD3, PLEKHA6, PLEKHA7, PLEKHD1, PLEKHM1, PLEKHM3, PLK3, PLOD1, PLPPR1, PLS1, PLS3, PLXDC2, PLXNA2, PLXNA4, PMEPA1, PML, PNKD, PNO1, PNPLA5, POC1B, PODN, PODXL, POLE, POLI, POLQ, POLR1D, POLR1H, POLR3C, POP4, POPDC1, POU2AF1, POU5F1, PPA2, PPAN, PPARA, PPARD, PPARGC1A, PPAT, PPFIBP2, PPHLN1, PPIL2, PPM1H, PPP1R12B, PPP1R18, PPP1R9B, PPP2R1B, PPP2R2B, PPP2R2C, PPP4R3A, PPP6R3, PPT2, PRAMEF12, PRB2, PRCP, PRDM10, PRDM11, PRDM14, PRDM15, PRDM16, PREX1, PREX2, PRICKLE2, PRIM2, PRKAG2, PRKAR2B, PRKCH, PRKCQ, PRKG1, PRKN, PRL, PRMT1, PRMT7, PRMT8, PRNP, PROM1, PRPF18, PRR16, PRR5, PRR5L, PRRC2A, PRUNE1, PSCA, PSMA4, PSMB4, PSMD3, PSORS1C1, PSORS1C2, PTBP3, PTCH2, PTCHD1, PTGER3, PTGES, PTGFR, PTGS2, PTHLH, PTK7, PTPA, PTPDC1, PTPN14, PTPN2, PTPN21, PTPN9, PTPRC, PTPRE, PTPRG, PTPRJ, PTPRK, PTPRM, PTPRN2, PTPRR, PTPRT, PUM1, PVALEF, PXDNL, PXK, PXMP4, PYGL, PYROXD2, QSER1, QTGAL, R3HDM1, RAB10, RAB14, RAB20, RAB3C, RAB3GAP1, RAB40C, RAB4B, RAB5A, RAB6B, RABGAP1L, RAC2, RAD1, RAD21, RAD51B, RAI14, RALY, RAMP1, RANBP1, RANBP17, RANBP3L, RAP1GAP2, RAPGEF1, RARB, RARS1, RASGEF1C, RASGRF1, RASGRF2, RASGRP3, RASL10B, RAVER1, RBFOX1, RBFOX2, RBL2, RBM26, RBMS3, RBP1, RBP4, RCAN2, RCL1, RCVRN, RDH5, RECQL, RELA, RELN, REPS2, RERG, RFC2, RFT1, RFTN1, RFX3, RGMA, RGS12, RGS14, RGS5, RGS6, RHD, RHOG, RHPN2, RIC8B, RIIAD1, RIMS1, RING1, RIPK4, RIT1, RIT2, RMDN2, RNF144B, RNF149, RNF152, RNF181, RNF182, RNF212, RNF220, RNF39, RNF43, RNF5, RNF7, RNGTT, RNLS, ROBO1, ROBO2, ROR1, ROR2, RORA, RORB, RPA3, RPE65, RPRD2, RPS11, RPS6KA2, RPS6KA5, RPTOR, RRBP1, RRM1, RSBN1, RSPH1, RSPH14, RSPH4A, RSPO2, RSRP1, RSU1, RTF2, RTP3, RUBCN, RUNDC3B, RUNX1, RUNX2, RWDD1, RXFP2, RXRB, RYR3, S1PR2, SAFB2, SAMD12, SAMD14, SAMD4A, SAMD9L, SAMM50, SAR1A, SASH1, SATB1, SATB2, SAXO1, SBF1, SBF2, SCAI, SCAND3, SCAPER, SCCPDH, SCD5, SCFD2, SCG3, SCGB1A1, SCGB1D2, SCHIP1, SCML4, SCN1A, SCN2B, SCN3A, SCN7A, SCN8A, SCNN1B, SCTR, SCUBE1, SDC2, SDK2, SDR9C7, SEC13, SEC16B, SEC23A, SECTM1, SEL1L3, SELENOW, SEMA3A, SEMA3C, SEMA3E, SEMA4G, SEMA5A, SEMA6B, SENP6, SERAC1, SERGEF, SERINC5, SERPINA1, SERPINB5, SERPINE2, SERPING1, SETBP1, SEZ6, SEZ6L, SEZ6L2, SF3B1, SFMBT1, SFRP1, SFSWAP, SFTA2, SGCD, SGCZ, SGIP1, SGK1, SGPL1, SGSH, SGSM1, SH2B3, SH3BP5, SH3GL2, SH3RF1, SH3TC1, SHANK2, SHC4, SHISA6, SHISA9, SHKBP1, SHQ1, SHROOM3, SIGIRR, SIPA1L1, SIPA1L3, SIRPA, SIRT4, SIX6, SKAP1, SKIC2, SKIL, SLAIN2, SLC10A7, SLC12A8, SLC12A9, SLC13A1, SLC13A3, SLC14A1, SLC14A2, SLC15A1, SLC17A3, SLC17A5, SLC17A8, SLC1A2, SLC22A1, SLC22A12, SLC22A2, SLC22A3, SLC24A2, SLC24A3, SLC24A5, SLC25A37, SLC25A43, SLC26A3, SLC26A5, SLC26A9, SLC28A1, SLC29A3, SLC2A11, SLC2A13, SLC2A9, SLC30A6, SLC30A8, SLC34A1, SLC35D2, SLC35F1, SLC35F3, SLC35F4, SLC36A4, SLC38A7, SLC39A1, SLC39A10, SLC39A11, SLC39A8, SLC44A4, SLC45A2, SLC47A1, SLC4A4, SLC4A5, SLC5A11, SLC5A12, SLC67A1, SLC6A17, SLC6A20, SLC6A3, SLC6A5, SLC7A8, SLC7A9, SLC8A1, SLC8A3, SLC9A1, SLC9A4, SLC9A8, SLC9A9, SLCO1B1, SLCO5A1, SLF2, SLIT1, SLIT2, SLIT3, SLX4, SMAD3, SMAP2, SMARCA2, SMARCA4, SMC6, SMG6, SMIM8, SMOC1, SMOC2, SMTN, SMU1, SMURF2, SMYD2, SMYD3, SNAP47, SNCA, SND1, SNRNP48, SNRPC, SNRPD3, SNTA1, SNTB1, SNTG1, SNX13, SNX24, SNX27, SNX29, SNX6, SOAT1, SOD2, SORBS1, SORBS2, SORCS1, SORCS2, SORCS3, SORL1, SOX17, SOX5, SOX6, SP1, SP7, SPAG16, SPARCL1, SPAST, SPATA2L, SPATA31E1, SPATA33, SPATA6L, SPATS2L, SPEF2, SPHKAP, SPINK8, SPINT1, SPMIP2, SPOCK3, SPON1, SPRED3, SPSB1, SPSB4, SPTA1, SPTBN4, SPTBN5, SQOR, SRBD1, SRCIN1, SRFBP1, SRGAP1, SRP72, SRPK1, SRRM4, ST18, ST6GALNAC3, ST8SIA2, ST8SIA6, STAMBPL1, STARD13, STARD3NL, STAT3, STAT5B, STIM1, STIMATE-MUSTN1, STK10, STK11, STK24, STK26, STK3, STK31, STK32A, STK32B, STK32C, STK36, STK38L, STK39, STK4, STK40, STMN2, STON2, STOX1, STOX2, STPG2, STRN4, STXBP5, SUGCT, SULF2, SULT1B1, SULT2B1, SULT4A1, SUMF2, SUN5, SURF4, SUSD4, SUSD5, SUV39H2, SV2C, SVEP1, SVIL, SWAP70, SYCE3, SYCP1, SYNDIG1, SYNE1, SYNJ2BP, SYNPO, SYT1, SYT14, SYT17, SYT9, TAB2, TACC1, TACC2, TAF15, TAF1B, TAF3, TAF4, TAF5L, TAFA1, TAFA2, TAFA5, TAP1, TAP2, TBC1D1, TBC1D21, TBC1D22A, TBC1D26, TBC1D2B, TBC1D31, TBC1D5, TBC1D9, TBCEL, TBCK, TBX10, TBX2, TBX21, TCERG1, TCF19, TCF25, TCF3, TCF7L1, TCF7L2, TCP11, TDO2, TECPR1, TECRL, TECTB, TEKTL1, TENM2, TENM4, TERT, TESK2, TESMIN, TESPA1, TET2, TEX12, TEX36, TFAP2B, TFAP2D, TFB1M, TFDP2, TFF1, TFR2, TGFB1, TGFBR2, TGFBR3, THADA, THBD, THOC1, THRB, THSD4, THSD7A, THSD7B, TIAM1, TIAM2, TICRR, TIMELESS, TIMM21, TIMM23, TIMP2, TIMP3, TIPARP, TIRAP, TJAP1, TJP2, TLE4, TLL1, TLN2, TLR1, TLR10, TM7SF3, TM9SF4, TMC1, TMC2, TMEM108, TMEM131L, TMEM132B, TMEM132C, TMEM132D, TMEM183A, TMEM201, TMEM213, TMEM233, TMEM248, TMEM254, TMEM258, TMEM263, TMEM39A, TMEM51, TMEM79, TMEM87A, TMPO, TMPRSS15, TMPRSS4, TMPRSS6, TMTC2, TNFAIP3, TNFRSF11A, TNFRSF11B, TNFRSF13B, TNFRSF19, TNFSF11, TNFSF15, TNIP1, TNKS, TNNT2, TNNT3, TNPO3, TNR, TNRC6B, TNS1, TNXB, TOGARAM1, TOMM40, TOP3B, TOPAZ1, TOX2, TP63, TP73, TPM4, TPO, TPPP, TRAM2, TRAPPC11, TRAPPC3, TRAPPC9, TRDMT1, TRDN, TREM1, TRIM10, TRIM15, TRIM31, TRIM33, TRIM39, TRIM46, TRMT2A, TRMT9B, TRPM3, TRPM8, TRPS1, TSBP1, TSHR, TSHZ2, TSLIG3B, TSPAN11, TSPAN14, TSPAN15, TSPAN18, TSPAN9, TSPEAR, TSPYL5, TSSK6, TTC3, TTC7A, TTC7B, TTL, TUBD1, TUBGCP3, TUSC3, TXNRD2, TYK2, TYMP, TYR, TYRO3, UBASH3B, UBE2D2, UBE2E2, UBE2J1, UBE2L3, UBE2Q2, UBE2V1, UBE3C, UBE4B, UBLCP1, UBQLNL, UBR7, UBXN10, UBXN11, UCK2, UFSP1, UGGT2, UGT1A10, UGT3A2, UHRF1, ULK4, UMOD, UMODL1, UNC13C, UNC5C, UNC5D, UNCX, UPB1, UPK1B, UQCC1, UQCC2, URI1, UROC1, USF3, USP14, USP3, USP40, USP43, USP47, USP53, USP8, UST, UTRN, UTS2B, VARS2, VASH2, VAT1L, VAV1, VAV2, VAV3, VAX2, VEZT, VIT, VLDLR, VMP1, VPS13B, VPS37A, VRK1, VRK3, VSIG2, VSTM1, VSTM2A, VTI1A, VWA3B, VWA7, VWA8, WAPL, WASL, WDFY3, WDFY4, WDPCP, WDR12, WDR20, WDR25, WDR33, WDR37, WDR72, WDR82, WHR1, WIPF1, WIPF2, WIPF3, WLS, WNK2, WNT3, WNT3A, WNT4, WRN, WSCD2, WWC1, WWOX, WWTR1, XIRP2, XKR6, XKR9, XPO7, XRN1, XYLT1, YBX3, YEATS2, YES1, YRDC, ZBP1, ZBTB11, ZBTB20, ZBTB38, ZBTB46, ZBTB7C, ZC3H3, ZC3H7A, ZC3HAV1, ZDHHC17, ZDHHC19, ZDHHC2, ZFAT, ZFP90, ZFP91, ZFPM2, ZFYVE28, ZGPAT, ZHX2, ZKSCAN3, ZMAT4, ZMIZ1, ZMYND11, ZNF112, ZNF165, ZNF207, ZNF229, ZNF276, ZNF282, ZNF300, ZNF311, ZNF318, ZNF366, ZNF385D, ZNF396, ZNF415, ZNF423, ZNF468, ZNF488, ZNF516, ZNF521, ZNF555, ZNF608, ZNF652, ZNF667, ZNF71, ZNF732, ZNF804B, ZNF81, ZNF827, ZNF83, ZNF831, ZNF844, ZRANB3, ZSCAN12, ZSCAN31, ZSWIM3, ZWINT
